Paper: PMC8542838
Gene lists read by software from the paper's tables and supplementary files (Rummagene). Names were converted to human gene symbols, whatever the organism studied; row order is not kept.

Column: fimmu-12-742542.nxml--DUB
Caption: the K63-linked ubiquitination of RIG-I and, thereby attenuate downstream signaling and IFN-β production ( **Table 1**)  Summary on human DUBs involved in the regulation on IFN-I signaling and antiviral responsesRIG-IMAVSIRF7TRAF6IKK-γTBK1STINGTRAF3IRF3SMURF1MyD88RIPK1TRIM27NF-κBcGASTRIM25MDA5ISG15TAK1TRIFTRAF2TRAFsHDAC3IFNAR1STAT1p-STAT1SOCS1CBPJAK1TYK2COPS5
Genes (40): USP4 OTUD4 USP29 USP49 UCHL1 USP15 USP3 OTUB2 USP1 USP31 USP25 MYSM1 COPS5 USP20 USP5 OTUD7B ATXN3 USP19 OTUB1 USP44 UCHL3 CYLD OTUD5 USP39 USP18 OTUD1 USP21 USP22 USP17L2 USP27X OTUD3 USP7 USP13 ZC3H12A BRCC3 USP14 JOSD1 TNFAIP3 USP12 USP38

Column: fimmu-12-742542.nxml--Substrate
Genes (23): TRIM27 STING1 TICAM1 STAT1 IRF7 TBK1 JAK1 HDAC3 TRIM25 SOCS1 IFIH1 SMURF1 TRAF2 COPS5 TRAF3 IFNAR1 RIGI TRAF6 TYK2 RIPK1 ISG15 MAVS IRF3
